Gene lists read by software from the paper's tables and supplementary files (Rummagene). Names were converted to human gene symbols, whatever the organism studied; row order is not kept.

Genes (8): RHOA PTPN23 IP6K1 RASSF1 PLXNB1 IP6K2 SETD2 CDC25A
Column: mco-14-05-02256.nxml--Gene
Caption: located genes and clinical biomarkers in a multivariable Cox regression analysis in three cohorts (**Table V**)  Distant recurrence-free interval analyzed by multivariable Cox regressionVariableSETD2PTPN23CDC25APLXNB1IP6K2RHOAIP6K1RASSF1ERPgRHER2Node statusTumor size

Genes (9): CDC25A ERBB2 RHOA IP6K1 PTPN23 SETD2 PLXNB1 IP6K2 RASSF1
Column: mco-14-05-02256.nxml--Unnamed_0

Paper: PMC7976380
